Paper: PMC8824381
Source: Rummagene, which extracts columns of genes from supplementary tables. Genes are given as human symbols even where the study used another organism, and not in the table's order.

Column: ppat.1010266.s006.xlsx-Differentially_expressed_genes-genelabel
Caption: with 215 genes upregulated and 146 genes downregulated (Fig 7B, geo accession number: GSE185428, **S2 Table**)  The gene-ID, the gene label and p-value of all genes differential expressed in cells expressing GFP-NLS-AnkG in comparison to the expression level in cells expressing GFP.(XLSX)  Click here for additional data file
Genes (321): RARG, GATD1, C12orf75, PHF19, SMARCA1, NFIL3, ETS1, CCNB3, STON1, RASSF2, PDAP1, NALF2, DAXX, RAB3B, LENG8, FHL3, CABP1, PPP1R18, PLEKHG2, LSR, TRERF1, PLEKHH3, DRAM1, PSG4, FBLIM1, PKP2, NOTCH3, LRFN1, CAMKV, H2AC21, PRXL2B, NUAK2, CENPB, FOXH1, BEX3, HPCAL4, BRSK1, LAYN, MMP2, ATL3, ERLIN1, CDR2L, ANXA1, USP44, TCEAL7, ZNF580, KRT8, PYCR2, IRF7, IGDCC4, DUSP8, TRIB1, CCN1, EFNB1, KCNH2, INPP5D, UBE2QL1, PCDH1, TMEM151A, ARID5A, HSP90AA1, C1D, WWP2, CAVIN1, UAP1L1, LYPD1, ASMTL, TMEM54, MCM8, NKD1, VAV1, PDE2A, ACTR1B, CLK2, DENND3, DAPK3, GPT2, TSPAN2, ZNF18, CEBPG, HSPA1B, NECTIN2, COX7A2, DUSP1, RTN4RL2, UBE2R2, GMEB1, NKX1-2, ARHGDIA, NRARP, KIF5C, NCK2, BCLAF3, DPF1, ZBTB7B, XYLB, EOMES, PRAG1, HSPB1, SHANK1, CHAF1A, BMP2, RUSC1, CCDC167, KIF6, SCD5, IMMP1L, CTSK, SLC7A11, KLF4, SHC2, IGF2, GPBP1L1, NOL4L, ADGRB2, FOXN4, GIPC3, NCKAP5L, NOVA2, CAPN5, CPLX1, PRAME, HOOK1, VEGFB, GIGYF1, SNX1, SERPINB9, NKX6-1, PVR, NPM3, CASP10, JUN, ZNF764, RRM2B, CXCR4, AFF2, PTPN13, EFNA1, EFNA3, SAMD1, SLC38A3, CERS4, NOMO1, ANKRD34B, NHSL3, PAXIP1, SEPTIN6, SLC7A1, TMEM14A, GPR19, KCNMA1, SYT6, DPYSL5, PIGQ, EFNB3, GLIS3, EEF1A2, SLC9C2, NKAIN1, ZNF624, ZNF333, GLB1L2, CSPG5, RGS9, ZNF449, CXXC4, NEDD1, RPL8, AKNA, H2AC20, CCDC124, BMP5, MAMLD1, HMOX1, ATF3, RFX5, SEMA3C, ERMARD, TUBB4A, NECTIN4, MTHFSD, CRIP2, CEBPB, HES4, DLX4, NFATC4, NRXN2, NPAS1, TMEM250, PATL1, CREB5, TGFB1I1, CELF3, HSPA1A, APH1B, ARHGAP21, JMJD1C, OR2B6, PGAP6, MSS51, ZNF423, KLF6, OTUD1, CREB3L1, EGR1, SH2D3C, SIGMAR1, CBX2, HOXC13, RTN2, SH3RF2, MYL12A, BTG2, NXPH4, ZNF25, HGSNAT, FAM20B, PLPPR3, FGF13, RGS14, DTX3, CPNE4, BCAM, SAMD4A, F8A3, ZNF385A, DBN1, USP21, ZNF783, TBC1D1, TMT1A, APBA2, RAPGEF6, FKBP7, SALL2, GYG2, H2AC19, SPCS2, MEIS3, MCRIP1, HOXD10, ZFTA, BAG3, HLA-B, AIF1L, ANXA3, CHLSN, GREB1, ZSCAN20, TSHZ3, MAP1A, NYNRIN, EPHA2, VANGL2, KIF13A, ZBTB2, COX6B2, KLF16, FRRS1L, H4C5, PRR5L, SV2A, XKR8, C11orf68, ANKEF1, OLFM2, MTARC1, KIF17, SULT1C4, DNAJB1, KDM4D, SACK1B, CHD3, PLEKHB1, FOXA1, PWWP3B, ASNS, BCORL1, KCNJ2, GPRC5C, PCGF1, RBL1, ATP2A3, FLT1, CDHR3, SMAD1, ATP1B2, TRAPPC5, COL13A1, AMH, GATAD2A, ELK4, FSCN1, SLC30A3, HSPA6, NRGN, USP51, ZNF804A, PER2, DIS3L2, SLC35B2, HSPH1, BASP1, IGSF8, CGRRF1, LGALS1, PPP1R35, H6PD, CCDC3, CYP1A1, DUSP4, GMEB2, RBPMS2, SNRPD2, INHBA, MYC, PTPN21, RPS26, LASP1, SERPINH1, ZNF467

Column: ppat.1010266.s006.xlsx-Top10_downregulated_by_log-genelabel
Genes (7): HSPA6, AKNA, INHBA, SNX1, IMMP1L, HSPA1B, COX6B2
